Paper: PMC10592453
Gene lists read by software from the paper's tables and supplementary files (Rummagene). Names were converted to human gene symbols, whatever the organism studied; row order is not kept.

Column: NIHMS1912791-supplement-3.xlsx-Overview-GENE
Caption: cell types.86,87 We created a comprehensive summary table of gene/protein expression for 158 genes (**Table S2**)
Genes (155): ACTG1, ADCY1, ADGRV1, AIFM1, ATP2B2, BDP1, BSND, CABP2, CCDC50, CD164, CDC14A, CDH23, CEACAM16, CHD7, CIB2, CLDN14, CLDN9, CLIC5, CLPP, CLRN1, CLRN2, COCH, COL11A1, COL11A2, COL2A1, COL4A3, COL4A4, COL4A5, COL4A6, COL9A1, COL9A2, CRYM, DCDC2, DIABLO, DIAPH1, DIAPH3, DMXL2, EDN3, EDNRB, ELMOD3, EPS8, EPS8L2, ERAL1, ESPN, ESRP1, ESRRB, EYA1, EYA4, FOXI1, GAB1, GAS2, GIPC3, GJB2, GJB3, GJB6, GPSM2, GRAP, GRHL2, GRXCR1, GRXCR2, GSDME, HARS1, HARS2, HGF, HOMER2, HSD17B4, IFNLR1, ILDR1, KARS1, KCNE1, KCNJ10, KCNQ4, KITLG, LARS2, LHFPL5, LMX1A, LOXHD1, LRTOMT, MAP1B, MARVELD2, MCM2, MET, METTL13, MITF, MPZL2, MSRB3, MYH14, MYH9, MYO15A, MYO3A, MYO6, MYO7A, NARS2, NDP, NLRP3, OSBPL2, OTOA, OTOF, OTOG, OTOGL, P2RX2, PAX3, PCDH15, PDE1C, PDZD7, PJVK, PLS1, PNPT1, POLR1C, POLR1D, POU3F4, POU4F3, PPIP5K2, PRPS1, PTPRQ, RDX, REST, RIPOR2, S1PR2, SCD5, SEMA3E, SERPINB6, SIX1, SIX5, SLC12A2, SLC17A8, SLC22A4, SLC26A4, SLC26A5, SMPX, SNAI2, SOX10, SPNS2, STRC, SYNE4, TBC1D24, TCOF1, TECTA, TJP2, TMC1, TMEM132E, TMIE, TMPRSS3, TNC, TPRN, TRIOBP, TRRAP, TSPEAR, TWNK, USH1C, USH1G, USH2A, WBP2, WFS1, WHRN

Column: NIHMS1912791-supplement-3.xlsx-Overview-NONSYNDROMIC_HL
Caption: cell types.86,87 We created a comprehensive summary table of gene/protein expression for 158 genes (**Table S2**)
Genes (81): ADCY1, AIFM1, BSND, CABP2, CCDC50, CD164, CIB2, CLDN14, CLIC5, COCH, COL11A1, COL4A6, CRYM, DCDC2, DIABLO, DIAPH1, DIAPH3, ELMOD3, EPS8L2, ESPN, EYA4, GJB3, GJB6, GPSM2, GRHL2, GRXCR1, GRXCR2, GSDME, HGF, HOMER2, ILDR1, KARS1, KCNQ4, KITLG, LMX1A, LOXHD1, LRTOMT, MARVELD2, MCM2, MET, METTL13, MSRB3, MYH14, MYH9, MYO15A, NARS2, NLRP3, OSBPL2, OTOA, OTOF, OTOG, P2RX2, PCDH15, PDZD7, PJVK, PNPT1, POU3F4, POU4F3, PPIP5K2, PRPS1, PTPRQ, RDX, REST, S1PR2, SERPINB6, SIX1, SLC17A8, SLC22A4, SLC26A4, SLC26A5, SMPX, STRC, SYNE4, TJP2, TMEM132E, TNC, TPRN, TRIOBP, TSPEAR, USH1C, WHRN
